Paper: PMC7293069
Source: Rummagene, which extracts columns of genes from supplementary tables. Genes are given as human symbols even where the study used another organism, and not in the table's order.

Column: CAS-111-2163-s007.xlsx-ctDNA_table_thyroid-Gene
Caption: sequencing, tissue whole‐exome sequencing as well as corresponding VAF values are shown in Appendix **S7**  Appendix S7  Click here for additional data file
Genes (40): AKT1 ALK ATR ATRX BRAF BRCA1 BRCA2 BUB1B CD274 CDH1 CHD4 CHEK2 DUSP2 EP300 EPAS1 ERCC5 FAT1 GNAS JAK2 KMT2A KMT2C LZTR1 MPL MSH6 NF1 NRAS NSD1 NTRK1 PDK1 PIK3CA PKHD1 RB1 RET RPTOR SGK1 TERT TET2 TNFRSF14 TP53 TSHR

Column: CAS-111-2163-s001.xlsx-Sheet1-List_of_425_cancer-related_genes
Caption: driver gene families. A full list of the 425 genes was provided in Appendix **S1**  Appendix S1  Click here for additional data file
Genes (361): ABCB4 ADGRB3 ADH1A ADH1B ADH1C AFDN AIP AKT1 AKT2 AKT3 ALDH2 ALK AMER1 APC AR ARID1A ARID1B ARID5B ASCL4 ASXL1 ATF1 ATIC ATM ATRX AURKA AURKB AXIN2 AXL B2M BAD BAK1 BAP1 BAX BCL2 BCR BIRC3 BLM BMPR1A BRAF BRCA1 BRCA2 BRIP1 BTG2 BTK BUB1B CASP8 CBL CBLB CCND1 CCNE1 CD74 CDA CDC73 CDH1 CDK10 CDK12 CDK4 CDK6 CDK8 CDKN1A CDKN1B CDKN1C CDKN2A CDKN2B CDKN2C CEBPA CEP57 CHEK1 CHEK2 CREBBP CSF1R CTLA4 CTNNB1 CUL3 CUX1 CXCR4 CYLD CYP19A1 CYP2A13 CYP2A6 CYP2A7 CYP2D6 CYP3A5 DAXX DDR2 DENND1A DHFR DICER1 DLL3 DNMT3A DPYD DUSP2 EGFR EML4 EP300 EPAS1 EPCAM EPHA2 EPHA5 EPHB2 ERBB3 ERBB4 ERBIN ERCC1 ERCC2 ERCC3 ERCC4 ERCC5 ETV1 ETV4 ETV6 EWSR1 EXT1 EXT2 EZH2 FANCA FANCC FANCD2 FANCE FANCF FANCG FANCI FANCL FANCM FAT1 FBXW7 FGFR1 FGFR2 FGFR3 FGFR4 FH FLCN FLT3 FLT4 FOXA1 FOXP1 FRG1 GATA1 GATA2 GATA3 GRIN2A GRM8 GSTM1 GSTM4 GSTM5 GSTP1 GSTT1 HDAC2 HDAC9 HGF HLA-A HNF1A HRAS HSD3B1 IDH1 IDH2 IFNG IFNGR1 IGF1R IKBKE IKZF1 IL7R INPP4B JAK1 JAK2 JAK3 JARID2 JUN KDM5A KDM6A KEAP1 KIF1B KIT KITLG KLLN KMT2B KMT2C KRAS LHCGR LMO1 LRP1B LYN MAP2K4 MAP3K1 MAP3K4 MAP4K3 MAX MCL1 MDM2 MDM4 MECOM MED12 MEF2B MEN1 MET MGMT MITF MLH1 MLH3 MLLT1 MLLT3 MPL MSH2 MSH6 MTHFR MTOR MUTYH MYCL MYCN MYD88 MYH9 NAT1 NBN NCOR1 NF1 NF2 NFE2L2 NKX2-1 NKX2-4 NOTCH1 NOTCH2 NOTCH3 NPM1 NQO1 NRAS NRG1 NSD1 NTRK2 NTRK3 PAK3 PALB2 PALLD PARP1 PARP2 PAX5 PBRM1 PDE11A PDGFRA PDGFRB PGR PHOX2B PIK3C3 PIK3CA PIK3R1 PIK3R2 PKHD1 PLAG1 PLK1 PMS1 PMS2 POLE POLH POT1 PPARD PPP2R1A PRDM1 PRF1 PRKACA PRKACG PRKAR1A PRKDC PRSS1 PRSS3 PTCH1 PTEN PTK2 PTPN11 PTPN13 PTPRD RAC3 RAD50 RAD51 RAD51B RAD51C RAD51D RAD54L RAF1 RARA RARG RASGEF1A RB1 RECQL4 RELN RET RHOA RICTOR ROS1 RPTOR RRM1 RUNX1 RUNX1T1 SBDS SDC4 SDHB SDHC SDHD SEPTIN9 SETBP1 SGK1 SLC34A2 SLC3A2 SLC7A8 SMAD2 SMAD4 SMARCA4 SMARCB1 SMO SOS1 SOX1 SOX14 SOX2 SOX21 SPRY4 SRC SRY STAG2 STK11 STMN1 STT3A SUFU TAP1 TAP2 TEK TEKT4 TET2 TGFBR2 THADA TMEM127 TNFAIP3 TNFRSF11A TNFRSF14 TNFRSF19 TNFSF11 TOP1 TOP2A TP53 TP63 TPMT TSC1 TSC2 TSHR TTF1 TUBB3 TUBB4A TUBB4B TUBB6 TYMS U2AF1 UGT1A1 VAMP2 VEGFA VHL WAS WRN WT1 XPA XPC XRCC1 YAP1 ZNF2 ZNF703
